Paper: PMC9242762
Source: Rummagene, which extracts columns of genes from supplementary tables. Genes are given as human symbols even where the study used another organism, and not in the table's order.

Column: JIR2022-5202898.nxml--Variables
Caption: cytokines and chemokines that were significantly different between the groups when using univariate analysis (**Table 3**)  Multivariate logistic regression analysis between cytokine/chemokine levels and chronic hepatitis B outcomesOR (95% CI)IL-1βIL-6IL-17IL-10IL-8IP-10MCP-1MIP-1β
Genes (6): CCL2 CXCL10 IL10 IL17A IL1B IL6
